Gene lists read by software from the paper's tables and supplementary files (Rummagene). Names were converted to human gene symbols, whatever the organism studied; row order is not kept.

Genes (725): ARL4D, ABI1, PSMA1, THOC7, IGF1R, EOGT, KCTD12, AGO1, RPTOR, TIMM22, ZDHHC5, DSTYK, AFF1, RSBN1, TMTC4, RDH10, DUSP10, SLC25A15, TMF1, YWHAG, GPBP1L1, CLIC1, PIR, DCAF16, BLTP1, PTAFR, EBF1, SH3BGRL, GCH1, ARPC5, GNG5, GABARAPL2, ZFYVE26, AKTIP, ACER2, VEZF1, CDKN1A, LRP4, VAV3, XPNPEP2, UBTF, SKIL, CLEC4D, PGRMC1, CAP1, BCKDHA, MXI1, SPIN1, COL1A2, LCOR, ZNF879, TMEM183A, GCDH, HIBCH, ARG2, ERN1, TMEM147, AQP3, GABBR1, USP27X, RAP1B, PSTK, UBE2G2, COX7A2L, ARID3A, ZBTB26, CANT1, TGFBR1, GALC, MAP4K3, EEF2K, ADAMTSL5, GRIPAP1, PHACTR2, MEMO1, TFRC, TEF, SREK1IP1, BCL2, EML2, TARDBP, AMT, TTLL4, UBA1, UBTD2, PRPF18, PLA2G15, ST6GALNAC4, DDX59, GALNT7, TNFRSF17, ZCCHC13, CCDC28B, LIMD2, PTPN12, DNAJC4, STX3, ZWINT, RBM7, NFE2L2, WWOX, RBMS1, HNRNPK, EXD2, ALYREF, ZNF432, CLP1, ARHGAP24, MCCC2, ADRB3, MXD1, ZNF583, ATPAF1, CEP41, NXPE3, MID1IP1, CAMKK2, IL5RA, KIAA1958, SMUG1, PRPF38A, ZNF502, SFXN1, ERAS, KLHDC8B, AHSA1, BAK1, SUCLG1, SIGLEC1, MARCKS, NSMAF, RNF141, CDK8, TCTA, GOLGA7B, MTRF1, CTSD, KCNN3, ADPGK, BCL2L2, DYNC1LI1, RHOA, AHCTF1, SNX30, CCL3, ADCYAP1R1, TMEM38B, CREB1, LRIG2, EVI5, NSG1, NSMF, SPHK1, PBX3, DUSP16, OSGIN2, RBM33, TIMM17A, PPARGC1B, TMEM39A, CAMLG, TAF9B, RFX4, PARM1, PPP1R37, DHX32, NDST2, STX17, SKAP2, B2M, SH3YL1, SERPINH1, LAPTM4A, LMBR1L, CCNJ, CSDE1, NAIF1, LIN52, PPCS, GBA2, BEGAIN, LARP4B, TMEM187, UPF3B, IFFO2, MSTO1, B3GNT7, NRXN2, DFFB, KIF18B, SEC22C, VCF1, CCDC18, MCFD2, IQGAP2, ALDH9A1, SLC30A4, MMP28, KCTD14, CDC25A, PCCA, RAD54B, NEDD8, B3GALT2, HSD17B12, TBKBP1, COXFA4, KCTD17, PEX11B, NEU3, MRPS35, CPEB2, UHRF2, TMT1A, EFCAB14, KIAA0040, GTF2F2, WASL, RNF38, BTBD7, RINL, HMGA1, TSC22D3, MAN2A1, ADD3, PRKAR1B, SNX12, GCNT4, FBXW7, SUSD3, TBP, TIMM9, DCAF6, AURKA, ZBTB16, SLC9B2, NYNRIN, PRPF19, LAS1L, IMMP1L, IMPA1, COL27A1, TOB1, XRN1, ZNF527, KLHL3, LAMTOR5, ST8SIA1, CD28, SKA2, TOMM7, ANKZF1, EIF4G2, ZNF200, MAP1LC3A, MED31, BNIP3, KCTD6, NSMCE2, DUS4L, LIN9, ZNF655, CDKN1C, TRAF1, GNAQ, LATS2, IL12RB1, N4BP1, ETV3, SCAMP5, ERP29, HRH2, KLF4, CD69, LBH, CCDC107, UBE2G1, SMARCAD1, PTAR1, E2F6, STAC3, DDX19A, SNN, MIS12, LHFPL2, MRPL43, VKORC1, SH2B2, ZBTB37, FOXN2, TGFB1I1, COG8, LMAN1, SAYSD1, CBX2, MEIS1, TMBIM4, GNG7, USP28, COTL1, FBXO5, EGR3, PIGK, CCR5, RAB11FIP4, PARD6B, CD302, IRF9, GPX7, E2F5, ATXN7L3B, RNF40, LAMP3, BDP1, PARPBP, CPEB4, SASS6, TRPT1, GIPC1, DDR1, ZNF710, RDX, SMARCA5, FKRP, GXYLT1, SLC48A1, MED1, CEP135, GALNT3, GEM, RRM2, TPP1, NF2, CSNK2A1, DUS2, KIF16B, XKR8, ZCRB1, CCSAP, REV3L, ZFP36L2, IFI35, ARL11, ADCY3, GDI1, IQCB1, RTKN2, UBD, FZD3, GNPTAB, FAIM, TWF1, HSF1, NRAS, MORC3, PPP1R8, ZNF787, TMEM143, SLC39A9, ZNF23, TOMM20, ZNF24, GRPEL2, LRIF1, TRIAP1, CASP3, FASLG, EXOC4, FICD, TELO2, MLEC, GAS7, FBXO44, ATP9A, IST1, FNDC3B, UBE2Z, MICAL2, ZBTB35, ZNF512B, TNFSF9, RNF7, BACH1, DDX19B, UBE2M, SMIM7, TRIB2, PAAF1, HIPK3, S1PR5, PRPF3, EHHADH, CXCL16, PRPF38B, CD300A, MAPRE2, LAGE3, HEBP1, DBN1, HOMER1, RGS19, POMGNT1, RNF41, SUCLA2, SPTLC1, PTPN22, RNF146, DNAJC30, GEMIN7, NUDT18, HMGN5, GINS4, AP1AR, ORAI3, CHCHD10, CSNK2B, SLC2A13, PTGR1, RGS3, IL10, SNTB2, SERTAD3, CREBZF, KDELR3, ICOS, HNRNPA1, ANP32E, PPP1R15B, EDEM3, ANAPC11, FAM3C, CD86, SLA2, MAX, ITGB3, AP3M1, SLX4, CLK3, G3BP2, GPR180, VAMP1, NOM1, RIOK2, DOK3, DUSP22, ZNF784, PABPN1, TOMM22, MGARP, ATOSB, MARS2, DTD1, TMEM41A, CMC4, WDFY4, RAB3D, ZNF384, CIC, NEK3, BTG2, UTP3, FAF2, NT5C2, GCSAM, CLTA, ANKRD44, PFN2, CPEB3, SLC25A27, DIAPH2, SPRYD4, ANKRD46, HIF1A, GNPAT, IGDCC3, CSGALNACT1, IL1RN, TMEM86A, ALDH7A1, SLC25A32, TNRC6B, ZNF684, SLC30A6, VEGFB, ERICH1, USP48, AIFM1, ITGB7, ATXN3, ARMC1, MRPL27, KLHL15, MTPAP, FAM133B, YOD1, STEAP2, PTPRR, MPP1, MMP14, RNF121, DTX2, ADRB2, RBM47, ERGIC2, LCMT2, SEC63, TRIM41, OTUD5, TCF4, KNTC1, EFHD2, MMD, CYB561D1, MIA3, RAD54L2, DCTN3, SP1, RPL22L1, PCIF1, DPYD, VWA1, LPGAT1, XPO7, CD3E, ATOX1, WARS2, NFKBIB, ORMDL3, DNAJB9, SEL1L3, CTSZ, ZNF689, FBXO33, CFL2, SAMD3, RBPMS2, TET3, ACVR1B, MOGS, SEC11A, TAX1BP1, APBB3, AFF4, SCAF11, UPF3A, ZNF322, NPL, KCNE3, SLC20A1, NDUFB9, GPR161, DR1, TRADD, ZNF140, KAT5, ZC3H3, CTNNA3, DAPL1, BTF3L4, FLT3, FNIP1, UQCRH, WWP2, ADRB1, ZBED4, XRCC4, TMLHE, COIL, ARL6IP4, TREM2, SNRNP40, PARK7, CGRRF1, MDM4, ZMYND8, SLC5A6, SEC22A, CCR7, SH2D1A, NAA30, ABCB9, ATP1B3, PIANP, SPRED2, CHTF8, ZDHHC16, IBTK, CDKN2C, RPS10, SNX8, SOX4, DNAJC1, ARHGAP17, EAF1, DUT, SNCB, ITGB3BP, ZNF639, RAD17, TMEM234, NFS1, EWSR1, NCBP2, UBAP2L, CCNF, BCAT2, CBL, RPL15, GINS2, SCOC, MAPK6, CNPY3, GPATCH2, ING3, RRN3, USP38, ARRDC3, BCL2L11, HIPK2, ZNF354A, CAMTA1, ZNF341, ZMYM5, GPR82, POU6F1, ZNF227, DNTTIP1, ZNF287, HIGD2A, ZNF300, PTPN5, CAMK2N1, S100A8, ARHGDIB, MYCL, RBM23, FXYD6, FRMD4B, CCND2, PPP6R3, SOCS1, PPP1CA, WAS, GLYR1, NDRG2, GOLGA4, RAB27A, UGP2, KIRREL3, RAB3GAP1, CUEDC1, KDM4A, ESR1, COX7B, CTSF, ELK3, GLO1, GPATCH3, CNEP1R1, PRKAR2A, TRMT112, KPNA5, TM9SF3, IGF2BP3, ZNF345, CALCOCO1, AKAP5, CNTRL, VMA21, AP1S1, HERPUD2, CD247, FAM20C, DUSP5, PLEKHA8, GKAP1, CKS2, PDCD6, SNAP23, DECR1, PIGU, PDIA6, COLGALT1, PLEKHB2, YWHAH, PIGA, ARFIP1, POU2F1, KAT2B, ENOPH1, HDHD2, IDH1, WDR27, SMOX, IPO11, TMEM213, GATM, REXO1, SMIM3, ZNRF2, TLR2, LAX1, CHMP2B, THRA, NECAP1, ELK1, TARBP2, RNFT1, TP53, FKBP4, TSN, SUCLG2, BZW1, CCDC112, STK40, POFUT4, WHR1, BDH1, ARID3B, FKBP11, VMA22, RNFT2, DUSP28, SCRN1, KLF5
Column: Table1.XLSX-Table_S4-Unnamed_1
Caption: Click here for additional data file

Genes (736): NEU3, RAB11FIP4, BCAT2, DDX19A, USP27X, CSGALNACT1, PPCS, ELK3, ADAMTSL5, E2F5, PRPF19, RNF121, GPR82, SUCLG2, MDM4, UBTF, FOXN2, PHACTR2, GABARAPL2, ZNF655, GABBR1, SNTB2, IMMP1L, BCL2, DTD1, DUSP22, TGFBR1, AGO1, NDRG2, SNCB, SKA2, CUEDC1, ZDHHC5, CLP1, LIN9, TTLL4, UQCRH, ORMDL3, ATP1B3, FRMD4B, ZFP36L2, VMA22, CREBZF, DNAJC1, ZMYM5, BTF3L4, ERN1, TEF, ZBTB16, SPIN1, CD302, MAP1LC3A, SEL1L3, XRN1, RAD17, VAMP1, MRPL27, STX17, ZNF287, AFF1, MAPRE2, EBF1, CSNK2B, NCBP2, ZNF689, DCAF16, KLHL15, CDK8, CEP41, GAS7, ACER2, ADCY3, MEX3B, IGDCC3, ADRB2, SOCS1, TSN, GNG7, FASLG, ZNF639, SKAP2, ZDHHC16, ADRB1, SPRYD4, TIMM22, TP53, KIF18B, SH3BGRL, SLC39A9, DAPL1, B3GNT7, MEIS1, TMF1, FXYD6, DR1, PRKAR2A, UHRF2, DUSP10, MMP28, ATXN7L3B, CCNF, DNAJC4, MIS12, NPL, CPEB2, E2F6, KNTC1, PARPBP, DIAPH2, NEK3, UPF3B, PRPF3, ARRDC3, KCTD17, CBX2, GPR161, FBXW7, IGF1R, BLTP1, ATPAF1, GLYR1, RBM47, PPARGC1B, MTRF1, CAMKK2, CSNK2A1, BACH1, TRMT112, COIL, AP1AR, MGARP, MSTO1, KIRREL3, TMEM147, ANKRD44, ZNRF2, LATS2, LMAN1, CNTRL, S1PR5, SLC25A15, MXD1, UBTD2, CCL3, PIANP, HDHD2, GRIPAP1, SERTAD3, PTPN5, KLHL3, ST8SIA1, EWSR1, ITGB7, DCAF6, ARL6IP4, RGS19, RPL15, DUS4L, GATM, PTGR1, ZNF23, HMGA1, DUT, FNIP1, PRPF38A, ZNF322, LRIG2, NAIF1, DHX32, RSBN1, TRAT1, COL1A2, SAMD3, RAD54L2, ZNF354A, CTSF, ERP29, PGRMC1, LPGAT1, CREB1, MOGS, SLC25A32, GEMIN7, UBE2G2, NEDD8, GINS4, FZD3, FAM133B, HIPK3, FNDC3B, TRIAP1, KIAA1958, PIR, ARID3B, POU6F1, PPP1R8, AP3M1, CASP3, VCF1, DOK3, G3BP2, WDFY4, POMGNT1, PTAR1, CPEB4, WAS, PSTK, CFL2, CD86, CANT1, PDIA6, CD69, PABPN1, RBM23, PDCD6, RPS10, XRCC4, MAPK6, IGF2BP3, ERICH1, SCRN1, FKRP, ANKZF1, CGRRF1, VKORC1, GEM, KCNN3, CLEC4D, GNPTAB, VMA21, DSTYK, TRIM41, CXCL16, LAS1L, OTUD5, ADRB3, COLGALT1, AKAP5, EAF1, OSGIN2, CCND2, MORC3, YWHAG, GBA2, PPP1R15B, RHOA, KCTD6, ENOPH1, DBN1, COX7B, MIA3, HSF1, SLC25A27, CNPY3, SLA2, GCH1, GALNT7, KDM4A, S100A8, GPR180, DDX59, CCR5, KIF16B, SCAF11, CIC, RAD54B, UBE2G1, KCTD14, ZNF583, CDKN1A, RINL, DPYD, TREM2, SEC63, TNFRSF17, NRXN2, CDKN1C, EGLN1, ZBED4, GPX7, TIMM9, KCTD21, IMPA1, BTG2, STAC3, IFI35, GOLGA4, BZW1, PCIF1, AURKA, CEP135, BCKDHA, NFE2L2, DFFB, BDH1, LIN52, MAX, FBXO5, PARM1, RNF41, ELK1, WWOX, ACVR1B, THRA, ARHGAP17, TNFSF9, RAB3D, LRP4, ARFIP1, ZC3H3, PPP1R37, PFN2, DCTN3, RAP1B, RAB3GAP1, ZNF200, TBP, TARBP2, CCDC112, GALC, CTSZ, YWHAH, ETV3, GNG5, TMEM41A, PEX11B, GCNT4, IL5RA, SEC22A, MMD, WDR27, SH3YL1, GXYLT1, UBE2M, AQP3, SLC2A13, NDUFB9, FKBP11, TELO2, AMT, THOC7, NYNRIN, HRH2, ZNF268, ORAI3, LILRA4, STK40, HERPUD2, SFXN1, CTNNA3, MED7, ADD3, IPO11, SLC30A4, NOM1, NAA30, BNIP3, LARP4B, BCL2L11, ZNF227, RIOK2, PTPN22, SLC5A6, GRPEL2, SUCLG1, GLO1, SASS6, RDH10, TRIB2, ALDH9A1, DECR1, WHR1, RNF40, DUSP5, NUDT18, REXO1, ARID3A, HIF1A, FAM222B, MRPL43, ZNF341, ATOX1, LCOR, EFHD2, RNFT1, TLR2, NDST2, TMEM143, MRPL33, NRAS, TMTC4, SLX4, EOGT, ATOSB, RBMS1, ERAS, ZNF784, BTBD7, HIBCH, GIPC1, CAMTA1, ZNF432, WASL, BCL2L2, RNF141, GCDH, ITGB3, WWP2, TOMM7, LMBR1L, IL12RB1, SNX12, ARG2, ANKRD46, SMIM7, B3GNT9, TMBIM4, TGFB1I1, PTPN12, PRPF38B, IL1RN, SMUG1, ARL11, COX7A2L, SMIM3, MARS2, SKIL, RRN3, KPNA5, ST6GALNAC4, ZNF345, AP1S1, CNEP1R1, MED1, LHFPL2, RRM2, FBXO44, SMARCA5, IFFO2, TBKBP1, ATP9A, MAN2A1, KLF5, CTSD, HIGD2A, RBM7, ZWINT, MAP4K3, CLIC1, SNN, PBX3, ABCB9, CLTA, TRMT61B, FICD, RNF7, UTP3, VEZF1, ANP32E, ADPGK, TMLHE, CCR7, RNF146, EEF2K, MICAL2, CCDC28B, TMEM213, MED31, EDEM3, MMP14, EXD2, UBE2Z, VEGFB, CCDC18, TARDBP, SH2B2, LBH, DUSP28, NT5C2, CKS2, YOD1, SUCLA2, ERGIC2, CBL, GDI1, HEBP1, TCTA, IRF9, PIGA, KIAA0040, B3GALT2, EHHADH, TOMM20, CAMK2N1, TOMM22, SAMD13, ZNF710, ZNF24, ZFYVE26, GCSAM, EIF4EBP2, CALCOCO1, RBM33, VWA1, SH2D1A, UBAP2L, HNRNPA1, POFUT4, TMEM86A, ZBTB35, MYCL, DUSP16, KLF4, SNX8, UPF3A, ARHGAP24, PSMA1, CMC4, CHTF8, ARHGDIB, FAM20C, CLK3, ATXN3, NFKBIB, DUS2, USP38, ZNF140, TPP1, KAT5, XPNPEP2, PAAF1, KAT2B, PLEKHB2, SPRED2, N4BP1, TCF4, NECAP1, TM9SF3, LRIF1, NFS1, ESR1, PTPRR, ZNF300, LAGE3, GPBP1L1, RPTOR, NF2, COTL1, PPP6R3, USP28, DNTTIP1, NSMCE2, UBD, ADCYAP1R1, TNRC6B, GNPAT, SMOX, EVI5, ALYREF, USP48, IQGAP2, GTF2F2, DDR1, CD300A, IST1, ZNF384, SNAP23, MARCKS, AKTIP, GINS2, RTKN2, ZNF502, KCTD12, TMEM234, CHMP2B, TAF9B, TET3, SIGLEC1, ARMC1, SLC30A6, VAV3, SEC11A, ANAPC11, SPHK1, SPTLC1, TMEM187, NSMF, MXI1, COG8, CDKN2C, B2M, TMEM39A, ARPC5, TMEM38B, DNAJB9, STX3, PLEKHA8, PIGU, ABI1, CCNJ, MCFD2, HSD17B12, CHCHD10, EIF4G2, UBE2R2, SNRNP40, IDH1, LGALSL, ING3, COL27A1, KLHDC8B, WARS2, STEAP2, KCNE3, TMEM183A, ZMYND8, SCOC, CAP1, MEMO1, UBE2E1, GKAP1, NSMAF, PARK7, GALNT3, TAX1BP1, EML2, MLEC, AHCTF1, HMGN5, UGP2, XPO7, SREK1IP1, DTX2, MID1IP1, LCMT2, CAMLG, REV3L, BEGAIN, EXOC4, PLA2G15, RGS3, TOB1, PRKAR1B, SEC22C, CD247, SP1, BAK1, SCAMP5, TRADD, UBA1, SNX30, ARL4D, DYNC1LI1, COXFA4, TSC22D3, NXPE3, LIMD2, CPEB3, GNAQ, PRPF18, ZNF787, FAM3C, ZCRB1, IQCB1, LAMP3, POU2F1, FAF2, FKBP4, TRPT1, BDP1, MPP1, AIFM1, AHSA1, GPATCH2, AFF4, RAB27A, CSDE1, CD3E, CD28, NSG1, GOLGA7B, RFX4, SOX4, ALDH7A1, RDX, DDX19B, ZNF879, MTPAP, TWF1, ZCCHC13, GPATCH3, RPL22L1, RNFT2, PIGK, PCCA, RNF38, DNAJC30, SLC9B2, IL10, HOMER1, TRAF1, ZNF512B, CYB561D1, LAMTOR5, ZBTB37, HNRNPK, KDELR3, XKR8, PPP1CA, ZNF527, RBPMS2, TFRC, TIMM17A, SLC20A1, APBB3, PARD6B, CCDC107, SLC48A1, ZBTB26, LAPTM4A, PTAFR, CDC25A, FAIM, FLT3, SMARCAD1, MRPS35, ICOS, HIPK2, FBXO33, LAX1, MCCC2, ITGB3BP, TMT1A, EGR3, IBTK, SAYSD1
Column: Table1.XLSX-Table_S4-Unnamed_3
Caption: Click here for additional data file

Genes (727): NSMCE2, SNX12, ARHGAP24, GPX7, CLIC1, HMGN5, LPGAT1, DPYD, HEBP1, ARL6IP4, COL27A1, ELK1, IQCB1, ADRB1, PLEKHB2, ZNF784, BLTP1, RNF38, KLF5, ABCB9, CD28, PIANP, PCCA, NRAS, VWA1, PTAR1, SNCB, SLA2, KCTD6, IMPA1, PRPF38A, RFX4, SPTLC1, CREB1, KDM4A, EBF1, LHFPL2, GIPC1, PTPN22, PPARGC1B, POU6F1, VAMP1, TRIAP1, DDX19B, AHCTF1, MMP28, IFFO2, ADRB2, FLT3, IL10, CASP3, ANKZF1, DUT, NDST2, TP53, LAS1L, ZBTB37, PRPF18, SNRNP40, DNAJC1, NECAP1, SCAMP5, SH2D1A, ERAS, SPHK1, DUSP10, FAM133B, BCL2, MPP1, HSF1, DIAPH2, RBMS1, MMP14, ZCCHC13, KCTD14, PAAF1, ATXN3, ALDH9A1, RAB3D, SCAF11, GNG7, SFXN1, LCOR, KIAA0040, ITGB7, CAMLG, CNEP1R1, ORMDL3, VMA21, ATP1B3, MRPS35, SLC25A27, UBAP2L, COX7A2L, ADRB3, FNIP1, SLC25A32, TMF1, CYB561D1, ZNF583, EIF4G2, MAP4K3, SOCS1, LAMTOR5, E2F6, GRPEL2, ARHGAP17, RBM47, ZNF655, EVI5, DUSP16, RNF40, LRP4, RAB11FIP4, PARD6B, SUCLG1, DUS2, NSMAF, FAM3C, ZC3H3, AIFM1, CMC4, MIA3, COX7B, TAX1BP1, VMA22, CAP1, XRCC4, PDIA6, FKRP, USP28, UPF3A, PHACTR2, MIS12, ZNF527, ZNF322, MCCC2, YWHAG, IGF2BP3, ARL4D, ENOPH1, UBTF, PLA2G15, BEGAIN, SMARCAD1, WARS2, ZNF354A, PTPN12, TMEM187, FAF2, SNTB2, COLGALT1, POMGNT1, UBTD2, EXOC4, ARMC1, NFKBIB, YWHAH, KIF16B, AP1S1, MTRF1, MARCKS, GABARAPL2, RBPMS2, MAPK6, KAT2B, CALCOCO1, ANKRD44, GPATCH3, RTKN2, FBXO33, MGARP, DNTTIP1, SAMD13, CHCHD10, MID1IP1, RNF141, AKTIP, TNRC6B, IBTK, RPL15, FRMD4B, CCDC18, RAD17, EEF2K, SAMD3, LIN52, S1PR5, SERTAD3, BTG2, SCOC, ZNF268, WDFY4, SH2B2, VEZF1, PRKAR1B, KCTD12, UQCRH, BCL2L11, PIR, TMEM147, CUEDC1, GPBP1L1, CLTA, STK40, ING3, COTL1, AFF4, RHOA, STX3, BZW1, ARFIP1, NCBP2, PTPN5, PARM1, CAMK2N1, HOMER1, RIOK2, NF2, CTSF, ZWINT, CPEB3, GEM, DUS4L, COG8, MAPRE2, TTLL4, TIMM17A, TRMT112, SNAP23, AURKA, ZNF512B, CD86, CD247, PIGU, UHRF2, NXPE3, CDC25A, COIL, TOMM22, PCIF1, MAP1LC3A, NUDT18, SLX4, DYNC1LI1, TAF9B, TCTA, PABPN1, GNAQ, CDKN2C, ANP32E, NEK3, HERPUD2, ZBTB16, GCH1, SLC20A1, PTAFR, ZNF787, SEC22A, STX17, HIF1A, TELO2, ZNF879, MDM4, EGR3, ZNF287, BACH1, BAK1, ZNF300, BTBD7, ARPC5, LMBR1L, FICD, LIMD2, DBN1, RNF41, MARS2, CPEB2, XPNPEP2, MXD1, N4BP1, ADD3, DNAJC4, SMUG1, SASS6, ITGB3, LRIF1, MTPAP, UBA1, CCNF, MED7, CIC, CDKN1A, WASL, IPO11, BNIP3, LIN9, USP27X, DTX2, CAMKK2, ATP9A, RNF7, COL1A2, ARG2, SAYSD1, USP38, TEF, DFFB, PTPRR, CCDC28B, ADCYAP1R1, B2M, SUCLG2, UGP2, CPEB4, RINL, ZBED4, HNRNPA1, CHMP2B, ETV3, ERP29, SLC30A4, GPR180, ZNF689, ZNF140, TET3, PPP1R37, NSG1, WHR1, DDR1, TPP1, GRIPAP1, SUCLA2, GNPTAB, ZNF345, RRN3, KCNE3, BCAT2, HIBCH, ZNF432, MORC3, NAIF1, ARHGDIB, SERPINH1, TMEM213, IL1RN, SPRED2, MEMO1, TMEM183A, KAT5, SEC63, TRADD, TRMT61B, OSGIN2, SOX4, CCSAP, ARID3A, PGRMC1, DHX32, GPR82, PDCD6, RAB3GAP1, TARBP2, DSTYK, IMMP1L, FAM20C, RRM2, ANKRD46, NT5C2, ALDH7A1, MRPL27, TRPT1, TSC22D3, KPNA5, OTUD5, DR1, GALNT7, RAP1B, BTF3L4, TREM2, RPTOR, MAN2A1, ADAMTSL5, NRXN2, CBX2, EWSR1, CCL3, PRPF38B, HMGA1, CAMTA1, ZCRB1, GNG5, DAPL1, TRAF1, KCTD17, GALNT3, GALC, ZBTB35, AFF1, CCDC107, ADCY3, CD3E, GCDH, GLO1, NSMF, SPIN1, CHTF8, RGS3, NAA30, NOM1, SEC11A, RDH10, SREK1IP1, ZNF502, CTNNA3, DUSP22, CREBZF, GINS2, TIMM9, VAV3, ZNF710, ZDHHC16, GCNT4, NEU3, DECR1, SKAP2, RPL22L1, DCAF16, TARDBP, SLC39A9, IQGAP2, ARL11, KLHDC8B, ST8SIA1, GXYLT1, PPCS, RSBN1, ACVR1B, GTF2F2, CFL2, ADPGK, IGDCC3, FKBP11, ABI1, GEMIN7, ACER2, GPATCH2, SIGLEC1, CCND2, EFCAB14, XRN1, TM9SF3, TBP, SH3YL1, ZFYVE26, EGLN1, ZNF384, ERN1, CCR5, PBX3, ARID3B, HRH2, ZNF23, GPR161, GATM, RNFT2, SEC22C, PRPF3, NPL, GOLGA4, MEIS1, ALYREF, CLP1, SCRN1, DTD1, PSMA1, TGFB1I1, YOD1, SP1, PEX11B, TBKBP1, CDKN1C, STEAP2, GLYR1, ST6GALNAC4, IFI35, MLEC, CLEC4D, CANT1, RDX, CXCL16, XKR8, ZNF200, SPRYD4, FBXO44, PRPF19, CD69, AHSA1, EFHD2, MMD, TMEM86A, TMTC4, KNTC1, RNF146, DNAJB9, PPP1CA, SUSD3, ATPAF1, BDH1, GOLGA7B, COXFA4, LARP4B, IGF1R, STAC3, CEP41, SLC48A1, UTP3, RBM23, ZBTB26, DCAF6, PARK7, SMIM7, FBXO5, FXYD6, SKA2, RPS10, RGS19, LATS2, GDI1, RBM33, SLC2A13, TMT1A, B3GNT9, CCR7, PPP1R15B, IL5RA, ATOX1, REV3L, KCNN3, HSD17B12, AQP3, ZNF24, SMIM3, DDX59, CSNK2A1, WDR27, UPF3B, TSN, APBB3, DCTN3, XPO7, TLR2, TOB1, PSTK, AGO1, CCDC112, CCNJ, EXD2, HIPK2, CKS2, FNDC3B, B3GNT7, VCF1, GABBR1, IL12RB1, LRIG2, PRKAR2A, SMARCA5, PARPBP, ITGB3BP, TRIB2, ZMYND8, DOK3, SKIL, IRF9, FOXN2, LCMT2, HNRNPK, RAB27A, KIF18B, EIF4EBP2, EOGT, AMT, LAX1, ATXN7L3B, ERICH1, TOMM20, PIGK, MCFD2, CGRRF1, TRIM41, TWF1, TNFSF9, HDHD2, NFS1, B3GALT2, MED1, GBA2, MXI1, UBE2M, EHHADH, TMLHE, UBE2Z, TGFBR1, THRA, DUSP5, NFE2L2, AP1AR, TFRC, CNPY3, CD300A, CEP135, ARRDC3, SLC30A6, KLHL3, CSNK2B, BCL2L2, SMOX, RNF121, CD302, CNTRL, MRPL43, UBE2G1, ZMYM5, SLC5A6, KLHL15, KLF4, LAPTM4A, ZDHHC5, SNX30, TCF4, CTSZ, CLK3, REXO1, CSDE1, LAMP3, WWP2, MOGS, WWOX, KDELR3, ANAPC11, FASLG, TMEM41A, SEL1L3, G3BP2, FAM222B, TMEM39A, PPP1R8, USP48, POFUT4, ZNF227, KCTD21, NDRG2, PIGA, GKAP1, NYNRIN, RNFT1, E2F5, ZNF684, POU2F1, VKORC1, EDEM3, PLEKHA8, ELK3, FZD3, TMEM234, HIPK3, LMAN1, TMBIM4, EML2, RBM7, SNX8, THOC7, AKAP5, FKBP4, HIGD2A, PPP6R3, CSGALNACT1, CBL, KIRREL3, TMEM38B, RAD54L2, GINS4, PFN2, BDP1, GNPAT, ZNF639, UBD, CDK8, NDUFB9, ZNRF2, MICAL2, TOMM7, TIMM22, GAS7, DUSP28, MAX, ORAI3, ERGIC2, ESR1, ICOS, RAD54B, BCKDHA, MSTO1, NEDD8, FAIM, IST1, PTGR1, CTSD, LBH, SH3BGRL, SLC25A15, IDH1, KIAA1958, AP3M1, ATOSB, S100A8, GCSAM, DDX19A, ZFP36L2, DNAJC30, WAS, FBXW7, EAF1, SLC9B2, ZNF341, TMEM143
Column: Table1.XLSX-Table_S4-Unnamed_8
Caption: Click here for additional data file

Paper: PMC10206245 (part 1 of 2)
